Paper: PMC5006199
Gene lists read by software from the paper's tables and supplementary files (Rummagene). Names were converted to human gene symbols, whatever the organism studied; row order is not kept.

Column: pyw027.nxml--pg_mL
Caption: cytokine profiles in the OCD group. Data from the biochemical analysis are presented in **Table 2**  Biochemical Parameters in Patients with or without OCDIL-17AIFN-γTNF-αIL-10IL-6IL-4IL-2
Genes (5): IL10 IL17A IL2 IL4 IL6
